Paper: PMC13207458 (part 2 of 2)
Source: Rummagene, which extracts columns of genes from supplementary tables. Genes are given as human symbols even where the study used another organism, and not in the table's order.

Column: BLOODA_ADV-2025-016677-mmc7.xlsx-RNA_Protein_sig_pair-Entry_Name
Genes (1190): VTA1, STX2, PRG2, RAP2B, PGK1, VPS45, SPHK1, SAAL1, CORO7, OTUB1, MTM1, DCTN3, FIS1, MGST2, ATG2A, PURB, CSNK2B, SYAP1, ATXN10, EPB41, NEDD4, ROCK2, NUBP1, PCNP, NDE1, LMNB1, GCN1, MRE11, ZZEF1, LMAN2, SRP54, RRM1, MARK3, ZW10, MINK1, EPS15, STAT3, TPRG1L, PPP1R3A, FCN1, SRSF2, UCHL5, NCBP2, FADD, AP3B1, GALK2, CRKL, DERL1, PGAM1, SUMO4, PRPF3, CNPY2, SF3B4, TMOD1, NUDT5, CR1, PARVB, LBR, UBFD1, ZNRD2, PURA, EBP, IPO9, UQCRC2, MKRN1, CWC27, PSMF1, ARF6, ABCC4, CCRL2, AVEN, PCBP2, BPNT1, RMDN3, STK24, EIF3I, PHB1, THOP1, DDX3X, RNASE3, MNDA, ANXA7, RAB12, G3BP1, LDHA, PELO, SUMO1, GP1BA, HAGH, TUFM, SLC2A4, NSF, GINS4, ACSL3, USP9X, PDIA3, TNPO1, CHMP3, KIF5B, TNPO3, TKFC, CIB1, PSMD2, RAB8A, AHCY, CRLF3, ATP6V1F, GMFB, EHD3, FBXW2, ITPA, TRADD, CUL4A, ARRB1, NUTF2, VDAC3, MYH9, COPE, SRP14, MAEA, KNTC1, RAB14, VPS35, GSTM3, RRAS2, NATD1, ARMC8, ISG20, GALK1, CNN2, GALE, SEC13, SMAD2, EIPR1, KIFAP3, FAF1, AP3S1, FLOT1, ABCG2, TBCE, FOXO3, ANAPC5, BOLA2, HDGF, PAAF1, PNPO, SF3A3, TPR, KPNB1, TMX1, AP1B1, SART3, ARL8B, NAA10, EIF3B, HAT1, PABPC1, NCS1, IPO11, SKIC2, PFDN1, FUS, NAA20, S100P, EPN1, CUL5, ANAPC15, TLN1, FIBP, BPI, CKAP5, PUS1, POLR2D, AMPD3, PHPT1, XPO1, COASY, ADRM1, AGFG1, CYRIB, DAAM1, STUB1, EXOC8, PSME2, HNRNPF, NDRG1, CMBL, VAMP3, NUP62, APEX1, BAG2, FKBP8, SNX8, PSME4, ATG4A, SMC3, SLC30A1, VAPB, UBE4B, HADHB, PLBD1, ANXA1, PPM1B, MCM2, GPN3, SERPINA1, ARL15, APOBEC3H, PLIN3, PFDN5, PAIP1, EHD4, PHKG2, STAM, BNIP1, CRK, DCTN5, UBL7, TFRC, ANXA6, HVCN1, ATG5, ANXA11, CAPZB, TOM1, LIMS1, DGKA, SET, AFG2A, CTSG, GLOD4, COX7C, SPART, PPID, ELP3, MOB1B, BMP2K, URM1, PSMD4, PKN1, HMGB2, WDFY1, NAGK, ACKR1, HNRNPM, FKBP5, APOL3, NAA15, SELENOI, SF3B3, SRCAP, CUL2, WIPI2, AP3M1, UBL4A, LSM3, PARK7, NFIA, PSMD9, PTBP1, RFESD, GMDS, MCM5, BEX3, RWDD1, API5, PHB2, WDR13, ULK3, CCS, RAB35, LSM6, CCN6, SRP68, SCFD1, CASP3, IDE, UBE2S, SURF4, STAT6, TPM3, STX16, GRHPR, ARPC2, SCYL2, PRDX6, G3BP2, YPEL5, EIF3C, HEBP1, RPN1, NPL, ASAP1, NCKAP1, PAK2, OSBP2, RALA, ABCE1, EFL1, PSMD5, PEX19, ADA, ANK3, PDXK, VAC14, XAB2, DERA, HMGB1, HEMGN, EIF3G, RPN2, ELOC, CZIB, RHCE, APEH, RAB5B, SLC43A2, ASAP2, ERP44, WIPI1, CISD2, RGS10, EXOC7, RAB23, CCNY, HBZ, CCT6A, ARF4, RAP1B, RDH11, XK, NEK9, CDK2, XPO7, LZIC, ATP6AP2, DDX17, GPX1, NBAS, TFG, GRWD1, OPTN, TTC1, CUL1, EIF3A, UFM1, BID, DGKZ, PRDX1, NCBP1, GIT1, ARPC3, AIMP1, THTPA, PAIP2, UBE2I, NME7, GET3, UBE2M, MON1B, PRDX5, STRN, NAMPT, NUDT4, CLIC2, STIP1, USE1, HBS1L, MCM4, PPCS, SYNE1, KCNN4, PDIA6, IGLL5, CLIC5, VPS4B, PLS1, BCAM, MX1, STX5, DDX23, GBP4, AP2A1, MCM3, AIMP2, NASP, TMED5, TPM1, RHOA, HACE1, TPP2, GOSR2, HDAC6, PABPC4, GMPPA, UBE2T, LARP1, FHOD1, FERMT3, PTPA, GMPR, TMED8, RAP1A, IPO4, EIF3L, DCTN1, IST1, EXOC5, MGST3, RAB2B, AP1M1, PFDN4, RAB4A, XPO4, RABL6, CDC16, GRK6, ILK, RAD50, PYGL, MT-CYB, COPS7B, VPS53, CETN2, GGA1, UPF2, PSMD6, FLCN, AP4S1, LSM1, LPIN2, GNAI3, CDC42, STX4, TMED2, PTK2B, AAGAB, ANXA4, TPT1, NPLOC4, CRBN, MIEN1, SEC62, IPO5, RHD, LASP1, COPS7A, COPG2, UMPS, HCLS1, EIF3E, PPP2R1A, PPP1R12A, CD44, EEFSEC, ARRB2, OAS3, WDR48, REEP5, DHX15, CD2AP, DDX6, CD63, ABCB6, HDDC3, WDR91, PRPS1, TBCD, KIF2A, RAB8B, PADI4, SND1, RAB10, ANXA5, STK4, XRCC6, WDR20, CPNE1, VAMP7, ILF2, CASP6, GNAQ, ARPC5, STX18, FTO, PSIP1, DHX9, PAK1, EMD, SYNJ1, SCFD2, PSMG4, AIDA, SNX5, SARNP, ARPC4, BRCC3, UBE2K, ACSL6, HLA-A, GAK, MRI1, SNRPA, KCMF1, PUDP, PPP1CB, BAX, PBK, NUCB2, MTOR, ATG7, QNG1, BTF3, LSM5, STOM, TAOK3, AHSA1, TOMM34, TLN2, TWF1, RAB1A, PHAX, SPAG9, SHOC2, RAB1B, LSM8, PSMD1, SRRT, WDR81, POLR2G, SMC4, MZT1, CNOT1, APOA2, TPRKB, VAV2, OSBP, NGLY1, UBE3C, CMPK2, ULK2, UBE3A, TMT1A, RBX1, UBA5, RILP, SELENOO, COX5B, AQP1, SKIC8, UBE2N, UBAC1, PML, OSTF1, AQR, ARAF, ELOB, COPG1, COPS6, LCMT1, MSTO1, SMIM5, TKT, VPS36, GYS1, GANAB, PSME1, SGTA, LSM4, PSMG1, NUP93, DPM3, ATG9A, CNNM3, SNRPD3, RO60, GPX4, HGS, RBBP5, COPZ1, WDR45, ADD1, STRAP, CDC23, CIAO2A, TRIM21, CDC73, SP100, DCUN1D1, CDC37, HBD, HNRNPD, ATE1, RPL14, WDR31, EHD1, ACYP1, PARP1, DAD1, STRN4, CAMP, HEBP2, PGM3, PGM2, U2AF2, TOP1, IPO7, CRADD, P4HB, VCL, PPP5C, ARL4A, MMP9, ROCK1, ITGAL, BAG6, HYOU1, TCEA1, PCBP3, DEK, ATP6V1D, DDX46, ACAA1, OXSR1, TMED1, SACM1L, GLMN, AP4B1, TPMT, PAXX, OGFR, CD55, ECPAS, H2AX, STT3B, PPP6R1, ATG2B, YKT6, ZPR1, ACAP2, EXOC6, TMX4, BTAF1, C2CD5, SUPT4H1, MOB2, PPIB, PRKDC, SBF1, CEP76, LYN, ALDOC, TPD52L2, HDAC2, AAR2, STRN3, WDR44, NACA, SMYD5, TBK1, CNDP2, ACACA, BECN1, PRMT1, CUTA, MON2, SLK, PIN1, SLTM, OLA1, RAB5A, SMIM1, MYO1C, PRPS2, GID8, ELP2, SNRPD1, ANK1, SCN2A, DCTN2, GUCD1, COPB2, RTN3, HK3, RSU1, UBXN6, CERT1, CYB5A, VDAC1, NPM1, CCDC6, UBE4A, TRIM28, GMPPB, SNRPD2, SSRP1, PADI2, EXOC1, IRAK4, ACOT7, RFC5, EEF1A1, NCOA4, SRXN1, ARF5, SRP72, VPS28, NMT1, ACTG1, DFFA, ATP5MG, OSGEP, SNX1, AP1S1, SNX6, DCPH1, GNL1, HADHA, TRAF2, AP2S1, BLMH, RAC1, GBF1, DCAF6, SMC1A, VAMP8, ILF3, ERP29, PEPD, NAA50, RUFY1, RAB21, FAS, UFL1, GSKIP, XPOT, XRN1, PSMD7, EFHD2, RPIA, COPA, DCAF8, POLR2L, ESYT2, RAP1GDS1, TTPAL, PPM1A, ADD2, CNN3, EIF1B, GET4, ACSL4, BANF1, FRYL, FOCAD, MT-ATP6, UBA1, CARM1, BAG1, CHMP5, HBE1, GSTP1, ARL3, TSNAX, PYGB, TXNL1, H1-0, NAA25, SYNC, COPS4, CNP, PA2G4, CBR3, SPAG1, ATP5PD, S100A6, PAGR1, ACTN1, UBE2A, BROX, ATG3, TSN, CCDC9, STK10, SHPK, SPCS3, ALDOA, MAT2B, EEF2, SAMD9, NUBP2, GSTO1, FLOT2, RAB6A, SNX22, PDCD6, ARFGEF2, SRSF7, ACTN4, CHMP6, TRNT1, RPE, UBR7, SKP1, ATG4B, RAB18, ERMAP, HACD3, DBNL, SENP8, GNAS, TNS3, TIPRL, UBE2H, DPM1, PEF1, KLC4, RHOG, FSCN1, ATP7A, MAP2, RBBP4, DENR, GSDMD, GRB2, GMFG, NRDC, CNIH4, DHX29, SLC14A1, PCNA, FLNA, TTC9C, GAN, AQP3, HDHD2, AHSP, UBA6, SFPQ, ARCN1, MCM7, F13A1, VAT1, PFDN6, NFX1, MYADM, EIF3J, NT5C3A, ACSS2, MTURN, RIC8A, MYH10, INPP5D, CUL4B, ERBIN, RPTOR, DNM1L, SF3B2, SCRN1, OARD1, PPP6R3, SSNA1, EPB42, CD99, EEF1G, PPP1CA, TWF2, CSE1L, HARS1, FXN, CSN3, DIP2B, RAN, SPECC1, DDX60, CYP21A2, VPS25, CRPPA, SMC2, THEM6, TSLIG1, PSME3, MYL6, GPN1, RAD21, PDIA4, SYPL1, WDR1, UBXN7, SYK, IAH1, UFC1, TFCP2, CRYL1, GNA13, HNRNPL, ARIH2, NUP43, HUWE1, WDR77, POMP, NRBP1, EIF3D, FLII, AP2A2, TGM2, PSMG3, SCYL1, EIF3H, PSMG2, TMCC2, FDPS, APMAP, CDK6, KLC1, DEFA4, SPTA1, COPS5, TNPO2, PSMD3, RWDD4, PALS2, BTK, RP2, RHAG, RTN4, ARMC1, MAGOHB, HSPB1, ARK2N, DOHH, OGT, MMS19, ACTB, FAF2, PPME1, SNX2, SBDS, G6PD, EIF2D, CAB39, PTMS, MTDH, PFDN2, PDCD5, UBA7, TSSC4, PDE12, ESYT1, TMBIM1, C1QBP, XRCC5, ARF1, CPNE3, KTN1, RAB2A, PRDX2, SQOR, QDPR, CCZ1B, RIGI, NEDD8, IGBP1, NSUN2, UBXN1, NCEH1, LDHB, VPS29, CBR1, GNAI2, HM13, UBE2B, TUBGCP4, HPRT1, HGH1, TMCO1, ACLY, PRRC1, FBXO4, USO1, STX12, CLINT1, GSX1, LXN, CBX5, PTMA, CAP1, SUPT5H, RAB6B, BSDC1, HSD17B10, PANK4, SAR1B, STT3A, MOB4, HBB, GLIPR2, RAP2A, PPIA, TBCB, SVIP, EXOC3, VAPA, MOGS, MYL4, WNK3, VPS4A, CPT1A, RTRAF, UFD1, TAB1, ARFGEF1, RAB7A, ABCF1, IRF3, RBBP7, STMN1, YIPF2, HNRNPK, DRG2, MATR3, SAR1A, PIR, CYCS, DYSF, KHSRP, SNF8, IFIT5, GSK3A, WDR26, COPS8, FKBP4, CD47, TMED7, TLCD4, CHIC2, DDOST, RELCH, CHAC2, AFG2B, VIPAS39, YIPF6, TXNRD1, PPIP5K2, WNK1, BIN3, DR1, SNX9, PPM1F, STAT1, UBA3, CD58, CBX3, AP3D1, CSN2, NMI, PEX5, NFKBIB, STX7, STK11, DPP3, ERAP1, BCCIP, PCBP1, DDI2, IRGQ, HNRNPU, ZFYVE19, STX11, RAB5C, CYB5B, RER1, UBE2O, CPSF3, RNF14, RTCB, LSM7, ICAM4, AP2M1, AP1G1, ATXN3, SUPT6H, MIB1, EIF3M, CARD8, HBM, MTREX, PRTN3, SAFB, AP4M1, DDX1, MPP7, PSMD8, HERC1, BAG5, FEN1, PIN4, PPIE, CALR, EIF3F, CAND1, PLCL2, FCSK, GGCT, CIAO1, RAC2, CLIC1, VBP1, FBXO22, UBR4, SF3A1, GPHN, CDV3, EXOC4, NFKB1, TMED9, EXOC2, DCTN6, EEF1D, F11R, CUL3, OGA, FBXO7, EEF1B2, AP2B1, PGP, RTCA, CLIC4, FN3K, GLRX3, XPO5, RACK1, LRBA, PAFAH1B1, PPP6R2, DCXR, MCM6, PWP1, TMED4, HDDC2, CDC27, COPB1, EIF3K, SF3B1, PPP4R1, CASP8, TBCEL, HNRNPR, ISG15, STK26, ADPRS, INF2, HTT, TBCA, PPM1G, MCTS1, BLVRB, DCK, DCTN4, AAK1, STX6, PANK2, RGS11, DPCD, CALM3, PRPF31, WBP2, IL18, HK1, HBG2, HNRNPC, CD59, DNM2, PRAF2, AGO2, MYO1F, UCHL3, CALU, HBG1, FCHO2, NUDC, TSR2, RBM8A, DPP9, DRG1, MAP1S, ARL8A, ATP6V0A1, IPO13, JMJD6
